Source: Rummagene, which extracts columns of genes from supplementary tables. Genes are given as human symbols even where the study used another organism, and not in the table's order.

Genes (36): ADCY8 ANAPC4 APC2 BCL6 BRAF CACNA1B CAMK2A CAMK2D CAMK2G CELF1 CIT CREBBP CSF1 DIAPH1 DVL1 FBXW11 MAP2K1 MAP3K1 MAP3K7 MRE11 NR2C2 PAFAH1B1 PLCB1 PPP3CA PRKACB PRKCB PRLR RAC1 STMN1 STRBP TAB2 TAOK3 TBL1XR1 TGFBR2 THRB UBR2
Column: main.nxml--Genes; mmc2.xls-Table_S3-Unnamed_3
Caption: and 6 pathways, a total of 38 DEGs related to egg-laying regulation were identified (**Table 1**)  The 38 DEGs involved in egg-laying regulationBRAFPLCB1TGFBR2TAOK3CAMK2DDIAPH1CACNA1BADCY8MRE11ABCL6FBXW11CAMK2APAFAH1B1MAP2K1CITPRKACBSTMN1PRKCBTHRBTBL1XR1NR2C2RAC1TAB2APC2SPINZANAPC4MAP3K7MAP3K1PRLRCAMK2GCREBBPUBR2CELF1DVL1STRBPCSF1PPP3CA

Genes (10): CDH2 EGF GRIA3 MAP3K7 MAP7 MRE11 RAC1 RPS28 SOX5 SPPL2A
Column: mmc2.xls-Table_S1-Table_S1_Specific_primers_used_for_qRT-PCR_validation

Genes (15): ATP2B4 CBX3 LARP4B MAP7 MRE11 NBEA NELL1 NRCAM OSBPL2 PCDH9 RC3H1 SLC18A2 SORBS2 SUN1 WDR19
Column: mmc2.xls-Table_S6-Table_S6_The_different_k-core_in_the_coexpression_network_between_LBS_and_RIR_groups

Genes (7): ATF1 ESRRG HIC2 NFAT5 SOX5 TCF12 TF
Column: mmc2.xls-Table_S7-Table_S7_The_6_TFs_and_their_302_target_genes_detected_from_753_DEGs

Genes (281): AADACL2 AADAT ABCA2 ACSF2 ADAM22 ADCYAP1R1 ADGRL3 AFDN AGPS AGTPBP1 AKAP12 ANAPC4 ANK1 ANKRD12 ANKRD26 ANKRD27 ANKRD6 APC2 ARHGEF10L ARVCF ASB7 ASPA ATF7IP ATP6V0A1 ATP8A1 ATXN3 BAZ2B BCAS3 BCLAF1 BIN1 BLTP3A BRAF CAB39 CACNA1B CAMK2D CAMK2N1 CAPN15 CBX3 CCDC126 CCDC88A CCDC93 CDH18 CELF1 CELF4 CEMIP CEP170B CHD5 CHL1 CIT CLASP1 CLCN3 CLN8 CLTCL1 CNKSR3 CNOT7 CNR1 COBLL1 CREBBP CSF1 CWC22 CYRIA DCAF1 DENND4A DEPDC5 DHX30 DIAPH1 DIS3L DNM1L DOCK10 DOCK3 DOCK9 DOP1A DPH7 DPP10 DPP6 DPYSL2 EDA EEA1 EML4 ENAH EPHA5 ERCC6 ESRRG ETNK1 EXOC5 EXOC6 FAM171B FAT3 FBXO9 FBXW11 FHOD3 FILIP1 FOCAD FOXP1 FRAS1 FRMD4B FSTL5 FUT9 GABRA1 GABRB2 GAL GARNL3 GAS7 GPAM GPC5 GPRC5B H3-5 HBP1 HEBP1 HERC1 HHLA2 HNRNPA3 HNRNPH1 HPCAL1 HYCC2 ICA1 IDS IQSEC1 IRF8 ITGA3 JAK2 KATNA1 KCNC1 KCTD20 KIAA0319 KIRREL3 KLHDC8A L3MBTL4 LARP4B LARS2 LMTK2 LPIN1 MADD MAFK MAP3K1 MAP7 MAPK6 MBTPS2 MED13L MESD MFSD6 MPDZ MPHOSPH9 MRE11 MRTFB MTF2 MTMR4 MTSS1 MVB12B MYBL2 MYO5A NBEA NBN NCAM1 NCKAP5 NDUFB3 NDUFB5 NECAB2 NEK3 NELL1 NFASC NKTR NRCAM NRXN1 NUDT4 NXPE3 NXPH1 OSGIN2 OXR1 PAFAH1B1 PALM2AKAP2 PARD3 PBRM1 PCDH10 PCLO PDE10A PDE4DIP PDS5B PICALM PIK3C2B PKP4 PLCB1 PLEKHG5 POFUT2 POLK PPEF2 PPFIBP2 PPME1 PPP1R9A PRDM2 PRKACB PRKCB PRNP PROM1 PSD3 PTPRE RAB11FIP5 RAB2A RAI14 RALYL RAPGEF6 RC3H1 RGN RGS8 RHOT1 RIMKLB RLN1 RMND1 RNF151 RNF208 RNF8 RPL39 RPL5 RPS26 RPS4X RUNX1T1 SANBR SASH1 SCN1A SF3B3 SGSM2 SH3D19 SLC18A2 SLC1A2 SLC22A23 SLC25A3 SLC44A3 SLC45A4 SLC9B2 SOCS6 SON SORBS2 SOX13 SOX5 SPART SPICE1 SPPL2A SPTBN1 SRPK2 SRSF6 ST3GAL2 STMN1 STOX2 SUN1 SYT11 SYTL2 TAOK3 TCAIM TCF12 TENM1 TET1 THRB TJP1 TKFC TLE5 TLN1 TMBIM1 TMEM255A TMEM67 TNK2 TNPO1 TNR TNS3 TRAK1 TRIM2 TRMT61B TSEN2 TTI2 TTLL7 UBIAD1 UBR2 UBXN4 UNC79 VSNL1 WDR19 WDR44 XPO5 ZBTB41 ZNF212 ZNF532 ZNF536
Column: mmc2.xls-Table_S7-Unnamed_1

Paper: PMC8187251
